Paper: PMC4289115 (part 5 of 16)
Source: Rummagene, which extracts columns of genes from supplementary tables. Genes are given as human symbols even where the study used another organism, and not in the table's order.

Column: NIHMS636733-supplement-1.xlsx-Supplementary_Table_7-Unnamed_114
Caption: We searched publically available databases, published reports, and our unpublished sequencing data (**Supplementary Table 1**)
Genes (90): ATP5PF BAX BID C7 CACNB1 CADM1 CCNB1IP1 CDKL5 CHERP COIL COL5A2 CST2 CTBP2 CYB5B CYBA DEGS1 DNAAF3 EFNB3 F11R F2 FAM162A FANCI FOXO1 GAS2L3 GBE1 GMNN GPA33 GPR173 GPR37 GRIA1 GSDME HAUS8 HLA-DQB1 HNRNPA0 HNRNPAB HOOK1 HOXB2 HPS1 HSD11B1 IGFBP2 IGFBP3 INO80B KDM4B KIN KRT10 MEF2C MEIS2 MIS18BP1 MPDZ MRPL39 MT1B MTMR11 MTURN MYBL1 MYO1G NAT1 NCF4 NECTIN1 NEFM NOL12 NXT1 OMG OPRPN PDLIM3 PGK1 PICALM PKM PPP1R3F PRCC PROP1 RAB5A RAG1 RBP4 RELN REST RTP4 S100A7 SCARF1 SCG5 SCN9A SELENOP SERPINB13 SLC52A2 SNUPN TMEM268 TRIM26 TSLIG3A UBE2V2 YPEL3 ZSCAN18

Column: NIHMS636733-supplement-1.xlsx-Supplementary_Table_7-Unnamed_115
Caption: We searched publically available databases, published reports, and our unpublished sequencing data (**Supplementary Table 1**)
Genes (90): ATP5MF BAZ1A BLM CACNG3 CAMK2G CCNG2 CDKN1B CHLSN CHRNA5 COLEC12 COPS2 CST4 CTDNEP1 CYB5R3 CYBB DFFA DHRS3 EGR4 F5 FCMR FGF12 FOXO3 GBE1 GIN1 GNA14 GPR4 GPR52 GSTP1 GUCY1A1 HBZ HCFC1 HOOK1 HOXB9 HOXD8 HRH4 HSPA2 HSPA8 ID3 IGFBP7 ISG20L2 KLF10 LAMC1 LGALS3BP MEST MICAL2 MICOS13 MME MSMB MSMO1 MT1X MTMR2 MYLK NAT8 NCOA1 NDUFA12 NFE2L3 NMRK1 OLFML3 OR10H3 PACSIN3 PDLIM4 PHB1 PICK1 PKN1 PREP PRKG2 PRRX1 PRSS16 PRSS21 PTPN7 RAB6A RAMP3 RAPGEF3 RELN RETN RPIA RUNDC3B S100A8 SCGB1A1 SDCCAG8 SEL1L3 SERPINI1 SIDT1 SRSF3 TMEM248 TSLIG3B TTC3 TVP23B UBXN4 ZNF395

Column: NIHMS636733-supplement-1.xlsx-Supplementary_Table_7-Unnamed_116
Caption: We searched publically available databases, published reports, and our unpublished sequencing data (**Supplementary Table 1**)
Genes (89): ADGRE3 ATP5PO BAZ1B BLMH C5AR2 CACNA2D4 CACYBP CAMTA1 CCNI CDKN2AIP CHUK CIAO2B COPS3 COPZ2 COXFA4 CSTF3 CTDP1 CYBA CYC1 DENND2B DHX15 DYRK2 FAH FAM181B FAR1 FGF2 FSTL3 GBP5 GLOD4 GNL3 GRIN2A GSE1 GTSE1 H2AZ2 HCN2 HDAC10 HILPDA HOXA1 HSP90AA1 HSPA8 ICAM1 IER3 IL13RA2 IL15RA IL1R1 KAZN LAGE3 LAMP2 MFHAS1 MNT MPZL2 MRPL58 MTIF2 MXI1 MYCL MYO10 NANS NCOA4 NDRG4 NPTX2 OR1F1 OSGIN1 PAK1 PAXX PDZRN3 PHLDA2 PLCB4 PNKP POGZ PRKCH PSCA PTGER2 RAB30 RAB40C RAD23A RBFOX1 RBM17 RETN RHOB RNASE1 RYR1 SCEL SCN10A SEMG2 SFRP1 SLC30A4 UBE2K YBX1 ZNF423

Column: NIHMS636733-supplement-1.xlsx-Supplementary_Table_7-Unnamed_117
Caption: We searched publically available databases, published reports, and our unpublished sequencing data (**Supplementary Table 1**)
Genes (86): ATP6AP2 BCAS2 BLNK CA9 CAD CAP1 CAPN2 CARNMT1 CCPG1 CDKN2C CKS1B CORO1C CPD CTDSPL2 CTH CYBB CYCS DHX9 EEA1 ENDOU FAM20C FANCA FAR2 FARS2 FGF5 FUS GMPR2 GNPDA1 GRM1 GRM2 H2AZ1 H2AZ2 HDAC7 HEPH HSPE1 HTR6 IER2 IFI16 IFT57 IL1B IL1R2 INF2 KCNK15 LAMP2 LDOC1 MPHOSPH8 MRPL34 MXRA7 MYB MYC MYO1B NAV2 NDUFS1 NFE2 NFIL3 NID1 NR2C2 OVOL2 PARM1 PAXBP1 PHF1 PIGF POLA1 PPARA PPP2R5A PRSS37 PRXL2B PTPRCAP RAN RARRES2 RCAN2 RELB RIDA RNF139 RRAGD RRBP1 RUBCNL S100A7 SCRG1 SDS SERPINE1 SH2D2A SIGLEC15 SLC3A1 STAG1 YWHAZ

Column: NIHMS636733-supplement-1.xlsx-Supplementary_Table_7-Unnamed_118
Caption: We searched publically available databases, published reports, and our unpublished sequencing data (**Supplementary Table 1**)
Genes (89): ATP6V0E1 BCAT1 BMS1 C1QBP C9orf78 CALM2 CAPN1 CAPN7 CARHSP1 CD37 CDKN2D CKS2 COX15 CREB3L2 CTH CTNNB1 CYC1 CYP11A1 DKC1 DLC1 EFNB2 ENOX2 FASTK FBXW7 FGB FH GAS7 GDF15 GNAQ GSPT2 H2AX HAAO HAS2 HENMT1 HEYL HHLA1 ID1 ID2 IDE IER3 IFI30 IGF1R IL1R2 IL2RB IRF9 KCNK6 LARGE1 LIN37 LOXL2 MRE11 MRPS22 MYBL1 MYO1D MYO1F NDC80 NEDD4L NEU1 NME7 NPEPPS NR4A3 P2RY2 PAK3 PDE10A PI16 PLEKHF2 POLA2 PPARG PSCA PSMA5 RANBP9 RASGRF1 REEP2 REST RHOBTB1 RNASE1 RTCA RTN1 RTN2 RUNDC3B SCARF1 SERPINB13 SESN3 SIGLEC15 SLC12A3 SLC6A14 SYNCRIP TENT5C VWA8 ZNF146

Column: NIHMS636733-supplement-1.xlsx-Supplementary_Table_7-Unnamed_119
Caption: We searched publically available databases, published reports, and our unpublished sequencing data (**Supplementary Table 1**)
Genes (85): ADISSP ATP6V1A BCL2L11 BNIP2 CA2 CALR CAPN12 CAPZB CARS1 CD40 CDKN3 CLP1 COX7A2L CRISP3 CTNND1 CTSS CYCS CYP11B1 DKK1 DLG1 EFR3A ELAPOR1 EPX FBRS FGG FIP1L1 FMNL2 GDPD1 GMPS GTF2H5 GTSE1 H1-2 H3C1 HAT1 HBEGF ID2 IDE IER5 IFIT1 IGFBP5 IGSF3 IL32 IL33R ITGB1BP1 KDM4B LETM2 LOXL2 LRP8 MRPS33 MXD4 MYC MYO5A NCOA1 NEDD4 NFYC NPY1R NQO2 NUP153 OGN PADI3 PAPPA2 PDK3 PKP1 PLOD2 POLB PPP1R12C PTGER3 PTPN14 RAP2A RPA4 RPS4Y1 RSAD2 S100A5 SAC3D1 SACK1E SCG3 SCN7A SERINC1 SERPINB2 SERPINB3 SLC12A5 SLC16A8 SLC18A1 SLC6A3 TAF9

Column: NIHMS636733-supplement-1.xlsx-Supplementary_Table_7-Unnamed_120
Caption: We searched publically available databases, published reports, and our unpublished sequencing data (**Supplementary Table 1**)
Genes (87): ARLN ATP6V1B2 BCL7A BPTF CA8 CAPN5 CAPZA1 CASP8 CASP9 CD48 CDR2 CLPX COX7C CRYBG3 CUL9 CXCL1 CYP11A1 CYP11B2 DLD DMD EGLN3 ERN2 FAS FDX1 FH FJX1 FNDC3B FOCAD GLCCI1 GNAS GTF3C3 H2BC5 HADH HEY1 HINT1 HIP1R HLA-DOA HOXB3 ID3 IFFO2 IGF2BP3 IL12A IL1A IL23A IL4I1 ITPK1 KHK LMNB1 LPGAT1 LTBP3 MYBL1 MYLK NEDD9 NF2 NFE2L3 NID1 NUP155 NUP214 OSR2 PARP2 PAX5 PDLIM3 PDZD11 PLA2G4A POLD1 POLR2K PPP1R14B PTPRJ RAB1A RASGRF1 RGS13 RYR2 SAMD14 SCARF1 SCG5 SCO2 SDCCAG8 SDS SERPINA10 SERPINB2 SERPINB4 SERPINB7 SLC18A1 SLC1A3 SLC27A6 SLC9A7 TCERG1

Column: NIHMS636733-supplement-1.xlsx-Supplementary_Table_7-Unnamed_121
Caption: We searched publically available databases, published reports, and our unpublished sequencing data (**Supplementary Table 1**)
Genes (85): ATP6V1E1 BCL7B BRCA1 CABLES1 CAPZB CASP8AP2 CAST CBL CD55 CENPA CNBP CPSF1 CRYM CXCL10 CYB561 CYP11B1 CYP24A1 DNAJA2 EHD1 ESPL1 FH FKBP2 FOXA1 GLRX GOLGA5 GYG1 H2BC3 H3C10 HAT1 HIRA HJURP HOXB8 HRK IFNGR2 IGFL1 IL1A IL1R1 IL24 IL33R IQCK ITPR3 KLHL21 LUM MAP3K6 MYH10 NDUFAF1 NFE2 NFIB NICOL1 NIPAL3 NME4 NMI NXT2 OAZ1 OSTM1 PCBP3 PDIA5 PDZK1 PFDN2 PLEK2 POLD2 PPP1CC PPP1R17 PTRH1 RAB2A RBBP4 SCEL SCN10A SCN1B SEC31B SELENBP1 SEMA3B SEMA3E SERPINB13 SGCD SH2D3C SLC10A2 SLC25A44 SLC39A7 SLC41A2 SLC6A1 SLC6A11 SOX11 STN1 TICAM2

Column: NIHMS636733-supplement-1.xlsx-Supplementary_Table_7-Unnamed_122
Caption: We searched publically available databases, published reports, and our unpublished sequencing data (**Supplementary Table 1**)
Genes (89): ATP7A BET1 BRD1 CALR CARHSP1 CASP9 CBLB CC2D2A CD69 CENPE CNIH1 CR2 CSNK1E CXCL11 CXCL8 CYP11B2 CYP27A1 DLG5 DNAJC4 ELL2 ETV3 FBXO44 FLT4 FOS FOXP2 GAL GOPC H2AZ2 H2BC17 HAUS1 HLTF HMGB2 HNRNPD HOXC8 HTR1B IGF2BP3 IGLL1 IKBKG IL1B IL1RN IL36A ISG20 ITSN2 KLC1 KLHL9 LYPLA1 MED24 MYO1E NFKBIL1 NGLY1 NKX2-1 NMT2 NPC2 NR1D2 NREP OGN OGT OLFM1 PALLD PCLO PDZRN3 PGBD5 PLAGL1 PLTP POLD3 PPP2R3C PRKAA1 PYGL RAB31 RBP4 SCG5 SCN2A SDS SEMA5A SERPINA10 SH2D2A SH3BP1 SIDT1 SLAMF1 SLC19A3 SLC3A2 SLC6A15 SLC6A4 SLC7A4 SNRNP40 SOX6 SPRR1B TLE3 ZFTRAF1

Column: NIHMS636733-supplement-1.xlsx-Supplementary_Table_7-Unnamed_123
Caption: We searched publically available databases, published reports, and our unpublished sequencing data (**Supplementary Table 1**)
Genes (88): ATP7B BFSP1 BTAF1 CAPG CBS CCDC12 CDC42BPA CENPF CNOT1 CRADD CTNND1 CXCL2 CYP19A1 CYP20A1 CYP27B1 DNAJA1 DPP6 EML1 FABP7 FAM229B FCRL4 FMO4 FOXM1 FST GALNT14 GOLGA8A GPHN HAT1 HDAC1 HMGB2 HNRNPU HPN HTR1D IKBKE IL11 IL1R2 IL37 IL7R IMPACT INPP5F ITM2A JPT1 KCNE1 KLK10 LAMB4 MAD2L1 MMP1 NAXD NBEAL2 NMU NOL8 NPC2 NPY1R NT5C2 OPCML PAK3 PBXIP1 PCGF3 PDE3B PDGFA PGR PHGR1 PLAAT1 PLAT PM20D1 POLD4 PRIM1 PRKACB RAB5A RASSF1 RGS4 SEMA3A SERHL2 SERPING1 SETD1A SH3GL3 SHOX SLC12A3 SLC25A31 SLCO1C1 SLCO4A1 SMN1 SMPX SMR3A SNRPD3 SPARCL1 SPRR3 TMEM138

Column: NIHMS636733-supplement-1.xlsx-Supplementary_Table_7-Unnamed_124
Caption: We searched publically available databases, published reports, and our unpublished sequencing data (**Supplementary Table 1**)
Genes (86): ATP5IF1 BFSP2 BTF3 CASP2 CBX4 CBX5 CDK17 CENPL CNOT3 CREB1 CTSO CXCL3 CXCL8 CYP27A1 CYP2A6 DAP3 DNMT1 EMP1 FAM153A FDXR FOXO1 FXYD2 GALNT7 GOLGA8B HELLS HERC2 HIP1 HMGN2 HPCA HRH3 HS3ST3B1 HTATIP2 HTR1E IL15RA IL1RN IL4R INF2 INSIG2 IQCK JAG1 KCTD15 KRT13 LDB3 MAGED1 MPI MTURN NCOR2 NPC2 NPEPPS NR5A2 NT5DC2 OPN3 PAQR3 PCMTD2 PCSK6 PECAM1 PER2 PHLDA2 PLK2 PNLIPRP1 POLE PRKAR1A PRKAR1B RAB9A RHOV RNF19B SGK2 SHANK1 SIDT1 SIGLEC15 SLC25A31 SLC26A4 SLC30A4 SLC39A2 SLC3A1 SLCO5A1 SMAD7 SNAP25 SNX19 SPATS2L SPTBN2 STRN SVBP TIMM10B TMEM140 ZNG1A

Column: NIHMS636733-supplement-1.xlsx-Supplementary_Table_7-Unnamed_125
Caption: We searched publically available databases, published reports, and our unpublished sequencing data (**Supplementary Table 1**)
Genes (86): ACKR3 ATRX BLK CBX1 CBX5 CCDC22 CCDC28B CDK19 CENPM CFAP263 CHLSN CNTRL CREBL2 CXCL5 CYP27B1 CYP46A1 DBT DOP1B DPYSL2 ENPP1 FASLG FXR2 G2E3 GAR1 GPD1L H4C9 HIBCH HMGB2 HMOX1 HSD11B1 HSF4 HSPB8 IFI44L IFRD2 IL2RB IMPG1 INHBA IRF2 ISG15 ISL1 KDM1A KDM6A KRT15 LGALS3BP MAGED2 MTAP NFIB NPL NPY1R NR3C1 NRCAM NUMB OPRL1 PARM1 PCNX2 PDCD4 PEX1 PGLYRP4 PI16 PIP4K2A PLSCR1 POLD2 POLE2 PRKAR2A PRMT5 RANBP2 RIMKLB RPS6KA3 SIM1 SLC19A3 SLC25A31 SLC2A4 SLC30A3 SLC3A1 SLC4A8 SLC6A9 SLCO4A1 SMOX SMPX SNAP91 SOX17 SOX21 STAMBPL1 SV2C SYNPO TOB2

Column: NIHMS636733-supplement-1.xlsx-Supplementary_Table_7-Unnamed_126
Caption: We searched publically available databases, published reports, and our unpublished sequencing data (**Supplementary Table 1**)
Genes (86): ATXN1 BLM BRD3OS BTK CBX3 CCDC124 CCDC6 CCDC66 CDKN1A CENPQ COPS3 CXCL6 CYB561 CYP2E1 CYP4F11 DECR1 DSTN EPAS1 FBLN1 FER1L5 FZD4 GALNT1 GCH1 GDF15 GRB14 GSE1 HILPDA HIPK1 HLF HMGN5 HSPD1 HTR1B HTR7 IFNA16 IFRD2 IL2RG IL6 ILF2 INHBA INVS ITCH ITGA6 ITGAV LETM1 MAP2K1 NR4A3 NRIP1 NTRK2 NTS OPN3 PAK1IP1 PCGF3 PDCD4 PDGFRL PHC2 PHF7 PITX1 PKP1 POLE3 POLI PON1 PRIMPOL PRKCG PSMC4 RAP1A RIPK3 SHISAL1 SLC5A2 SLC5A5 SLC6A14 SLC6A15 SLC6A6 SLC8A1 SLCO5A1 SNAPC4 SNU13 SOBP SPACA1 SPAG5 ST3GAL6 STEAP3 SYNPO2 TAGLN TOP1 VPS26C YBX3

Column: NIHMS636733-supplement-1.xlsx-Supplementary_Table_7-Unnamed_127
Caption: We searched publically available databases, published reports, and our unpublished sequencing data (**Supplementary Table 1**)
Genes (89): ACKR3 ATXN10 BLMH BTN3A1 C8orf33 CBX5 CCDC138 CCDC88C CEBPB CEP44 COX11 CSDE1 CXCL8 CYLD CYP4F12 CYP7A1 DGUOK DUSP22 DUSP4 EPB41L2 FGA FGFR2 GABARAPL1 GALNT7 GCHFR GLA GRB7 HLTF HMGA1 HTR1D IDH2 IFT140 IL17C IL7R IMMP1L IRAK1 ISG20 ITGA2 ITPK1 JMJD6 JPT1 KIAA0319L KIF1B LHX4 MAPK9 MVP NQO2 NTAN1 NUCB1 OAS1 PACS1 PAM PANK3 PDE4D PDK3 PHKA2 PKIB PLA2G4A PLCL1 PLPP3 POLE4 POM121 PON2 PRKD1 PSMC6 RB1 ROPN1L SCN2B SLC6A16 SLC6A20 SLC6A9 SLC7A9 SLC9A7 SLCO5A1 SMO SMPX SORBS1 SOX11 SPINK1 SPRY2 SRY STK17B SYNE3 SYT5 TAS2R1 TAS2R4 TMA7 TROAP YJU2B

Column: NIHMS636733-supplement-1.xlsx-Supplementary_Table_7-Unnamed_128
Caption: We searched publically available databases, published reports, and our unpublished sequencing data (**Supplementary Table 1**)
Genes (88): ARFGEF3 AUP1 BLNK BUB3 CARNMT1 CCDC169 CCDC82 CCL19 CELSR1 CEP55 CEP83 COX6C CSF2RB CYB5A CYP2J2 CYP4F2 DAP3 DHODH DUSP3 DUSP5 EPB41L4A FGB FHL2 GABPA GATM GCKR GLRX2 GSTM3 HMG20A HMGA2 HNRNPA1 HYAL4 IFNA8 IL17RB ILF3 INHBC IQGAP1 IRAK1 ITGA2 ITGB5 ITGB6 JUND KCTD14 KRT86 LITAF LMO1 LOC389831 MAPKAP1 NAT1 NR3C1 NUAK1 NUCB2 OAS2 PACSIN3 PBX3 PCCA PDLIM3 PDZK1 PHKB PLEK2 PLEKHH1 PNRC1 POLG PPP1R3C PPP1R3F PRAMEF10 PRKD2 PSMD11 RBBP4 RUNDC3A SFPQ SLC9A3 SMPDL3B SMPX SNAP25 SNCB SOD3 SORL1 SOX12 SOX30 SPAG11A SPON2 ST6GAL1 STXBP5 SULT1A1 TBX3 TEX12 TSC22D1

Column: NIHMS636733-supplement-1.xlsx-Supplementary_Table_7-Unnamed_129
Caption: We searched publically available databases, published reports, and our unpublished sequencing data (**Supplementary Table 1**)
Genes (86): AJUBA AZIN1 BMP7 C9orf78 CCDC50 CCDC6 CCL26 CENATAC CEP70 CFAP73 COX7B CSTF3 CYB5R2 CYTH4 DAG1 DBT DIABLO DUT DVL3 EPB41L4B FAM216A FGF1 GAPDH GARRE1 GDF15 GGH GLRX3 HMGN4 HNF1A HNRNPAB IFI44L IGF2 IGFBP2 IL2RA INTS1 IRF1 ITGB6 ITPKA JUN KANK1 KCTD3 KIF5C LAMA4 LONRF2 MAPKAPK2 NRGN NRP1 OAS3 ONECUT1 OPN3 PARM1 PCBD1 PCK2 PGM3 PGR PIGB PMM2 PMPCB POLG2 POLH PRAMEF5 PRKDC PROM1 PRSS37 PSMD14 RNF6 S100A14 SLC17A7 SNAP25 SNAP91 SNTG1 SOBP SOX10 SPAG11B SPARCL1 SPINK1 SPRR2B SPRR3 SPTBN2 STX12 SUOX SYT14 TEX13A TEX15 TG TULP4

Column: NIHMS636733-supplement-1.xlsx-Supplementary_Table_7-Unnamed_130
Caption: We searched publically available databases, published reports, and our unpublished sequencing data (**Supplementary Table 1**)
Genes (84): AP5Z1 B3GALNT1 BMS1 CA2 CCDC69 CCDC85B CCL3L1 CEP120 CFD CPSF4 CTSC CYBRD1 DBP DCTN6 DDR1 DLAT DRC9 DYNC2H1 DYRK2 EFCAB14 EPN3 FGF23 GATA3 GHR GLT8D1 H3-3B HNMT HNRNPK HOXA11 IFNA16 IL12A IL13RA2 IMPA2 ITGB2 ITGBL1 JUNB KCNA5 KDM4A KIF20A LAMB1 LARP1 LRFN4 LRIF1 MAPRE1 NUDT11 OASL OPTN P4HB PCDH1 PDHX PGRMC1 PIP5K1A PITPNM1 PKP4 PNLIPRP1 POLH POLR1B PRKG1 PRSS8 PSCA PSME3 PTGIS RPA3 SAA1 SLC1A1 SNAP91 SPAG11A SPATA6 SPINK1 SPP1 SPRR1A SPRY2 SPTBN2 ST3GAL6 STN1 SWAP70 SYNDIG1 TBCC TGFBR1 TGM1 THSD4 TMEM158 TRMT13 UBE2D3

Column: NIHMS636733-supplement-1.xlsx-Supplementary_Table_7-Unnamed_131
Caption: We searched publically available databases, published reports, and our unpublished sequencing data (**Supplementary Table 1**)
Genes (89): ATP5MJ B3GNT2 BNIP1 CA8 CCDC86 CCHCR1 CCNB2 CCNL2 CEP19 CFLAR CPSF6 CUL5 CYGB DBT DDX28 DEGS1 DLD EBAG9 ECSIT EPS15 FLRT1 FLT4 GJB1 GJB6 GLYR1 H6PD HNRNPA3 HNRNPL HOXA13 IFNA17 IL12RB2 IL1R2 ING1 ITPR3 KAT2A KAT8 KCNAB3 KIF22 KIF23 KIF4A KLF11 LDHA LONRF2 LRG1 LXN MCM6 NIPSNAP2 NUSAP1 OPLAH OSBPL1A OXSM P3H1 PABPC4 PCDH9 PDXK PICALM PLCB1 PLCB2 PLCL1 POLD2 POLI POP1 PRKRA PSMD7 PSPH PTBP2 PTPRCAP PUS7 RRBP1 SAA2 SMARCA2 SORL1 SPRR1B SPRY2 SPTA1 SRC SRD5A3 STC1 SUSD6 SV2B TAB1 TAS2R4 TBKBP1 THRB THSD4 TMEM176B TMEM74 TRMT13 UBE2S

Column: NIHMS636733-supplement-1.xlsx-Supplementary_Table_7-Unnamed_132
Caption: We searched publically available databases, published reports, and our unpublished sequencing data (**Supplementary Table 1**)
Genes (89): BAG4 BNIP2 CABLES1 CCDC92 CCKBR CCND1 CCNI CD52 CEP97 CHAF1A CPT1A CUTA CYP26B1 DCTN5 DECR1 DENND2C DLST EDNRB EEF1E1 ERBB2 FAM234B FOLR1 FOXE1 GCDH GLYAT GNG11 GNG12 HDAC4 HNRNPH2 HOXA9 HSPA14 IFNA5 IL18R1 IL33R INSIG1 KCNC1 KCNJ2 KCTD13 KIF23 KIF2A KIFC3 LANCL1 LGALS3BP LILRB3 LRIG1 LY75 LYRM9 MED21 PAK2 PARVA PAX6 PCLAF PCP4 PDK4 PDLIM2 PECAM1 PLCB4 PLCG2 PLD3 PLEKHB2 POLI POLK PPARGC1B PTGER1 PTGES3 PTPRJ RAD51B RAF1 RAMP1 SAA4 SCN4A SPP1 SPRR3 SRD5A3 SRSF10 SSTR1 ST3GAL6 STARD8 STX1A SYNDIG1 SYT1 TAF12 TBR1 TBX2 TIMP4 TM4SF4 TNIK TNNT2 USP6NL

Column: NIHMS636733-supplement-1.xlsx-Supplementary_Table_7-Unnamed_133
Caption: We searched publically available databases, published reports, and our unpublished sequencing data (**Supplementary Table 1**)
Genes (90): ADGRG2 BAZ1A BOLA2 CALR CCL14 CCL2 CCS CDC25A CHAC1 CHAF1B CSE1L CWC27 CYP3A5 DDIT4 DENND3 DGUOK DNASE2 EFEMP1 EFEMP2 ERBB4 FOXA2 FTH1 GCH1 GNL3 GOT2 HECW2 HNRNPH3 HOXC11 HSPA9 IL22 IL36A ITPR1 KCNC2 KDM4A KDM4B KIF2C KLC1 KLF10 KLF7 KXD1 LAPTM4A LGMN LIMK2 LTBP3 MAP2 MBP METTL18 NOCT PARD6A PBX3 PDCD4 PDE4D PDLIM7 PDPN PFKM PLK2 PLS1 PNN POLL POLM PPIC PPRC1 PTGS2 PTP4A2 PYGL RAG1 RCE1 RCSD1 SEC14L2 SEC24C SHTN1 SPRY2 SST SSTR4 ST3GAL6 STC1 STX11 SYNGR3 SYP TAF1B TCEAL2 TEX15 TF TFIP11 TGM1 TLR4 TMEM8B TRAF3IP2 TSPAN1 VANGL1

Column: NIHMS636733-supplement-1.xlsx-Supplementary_Table_7-Unnamed_134
Caption: We searched publically available databases, published reports, and our unpublished sequencing data (**Supplementary Table 1**)
Genes (84): BCAP29 BOP1 BRME1 CCNB1 CCNB1IP1 CCT3 CDC42 CFAP263 CHD2 CHEK2 CSNK2A1 CXXC1 CYP3A7 DDO DENND4A DHODH DNM1L EID1 EIF1AX EZR FSHB FUT6 GDF15 GOLGA8A GPT GREM1 HELZ HOXC13 HSDL2 HSPE1 IL5 INHBA KCNH2 KHSRP KIF14 KIF4A KLF2 KLF5 KPNA2 LHPP MAG MAP3K12 MFN1 MGAT2 PARN PCBD1 PDZK1 PEG10 PELI1 PHACTR2 PLPP3 PLS1 PLSCR1 POLM POLR2J PPP1R1A PRR5 PTPN14 PUS7 RAB3IP RAG2 RECK RIPK3 RUBCN SECTM1 SF3A3 ST3GAL6 ST8SIA2 SYN2 SYNPO2L TAAR5 TACR2 TAGLN TAT TFF2 TGIF1 TGM1 THNSL2 TMEM100 TNFRSF13B TNNI1 TRIM44 TSPY1 VCL

Column: NIHMS636733-supplement-1.xlsx-Supplementary_Table_7-Unnamed_135
Caption: We searched publically available databases, published reports, and our unpublished sequencing data (**Supplementary Table 1**)
Genes (87): ABHD17C AP5Z1 BCAT1 BPI CCDC124 CCNC CCNG2 CCT4 CD302 CDON CHD6 CHML CTAG2 CYB561D2 DCBLD1 DEPDC5 DHRS3 DIABLO DUT EIF1B EIF3J FUT2 GABRA6 GFM1 GPX2 GRPEL1 GXYLT1 HES1 HOXD11 HTATSF1 IARS1 IL19 IL5RA ITGA2 KCNJ14 KIF3A KLC1 KLF4 KRAS KRIT1 LAMB1 LIPG LMBR1L LNPK LONP1 MANEAL MAPT MGST2 MOB1A PARP1 PCK2 PER3 PGR PHGDH PID1 PKIA PMAIP1 POLN POLR2H PPFIA1 PPP1R3C PPP2R5C PRSS23 PWP1 RASAL3 RCOR3 RMND1 ROR1 RSRP1 SFN STC1 TAGLN3 TBR1 TBX5 TCF21 TDRD1 TFAP2B THAP11 THAP9 TLR6 TM4SF4 TMOD1 TNFSF10 TPK1 TRNP1 TTC22 VPS37C

Column: NIHMS636733-supplement-1.xlsx-Supplementary_Table_7-Unnamed_136
Caption: We searched publically available databases, published reports, and our unpublished sequencing data (**Supplementary Table 1**)
Genes (89): BCKDHB BRAF C1QBP CCDC138 CCND2 CCNI CCT5 CEP104 CHFR CIC CTBP1 CYBA DCBLD2 DES DIAPH2 DLAT ECHS1 EIF2B5 EIF4H FAM110C FUT3 GADD45A GHITM GPX3 GRTP1 HAUS6 HEY1 HOXD13 IDE IL5 IMPA2 IPO9 ITGB2 KCNK15 KHDC4 KIF11 KLF13 KLF6 KPNA2 KRT7 LAPTM5 LBR LIPT1 LOXL3 LPCAT3 MAPT MBOAT7 MIPEP MORF4L2 PCM1 PDE6G PGM1 PIR PITPNC1 PLAU PLBD1 PMP22 POLQ POLR1G POP7 PPM1A PPP4C PRKRIP1 PTGES RAB3IL1 RAD21 RASD1 REL RNF25 ROS1 SFTPD SH2B1 SYT1 TAPT1 TBX3 TBXAS1 TCEAL2 TGM1 TGOLN2 TM4SF4 TMED5 TMEM35A TNFSF10 TNNI3 TRIB2 TRIM31 TSPAN18 UGT1A10 WIPF2

Column: NIHMS636733-supplement-1.xlsx-Supplementary_Table_7-Unnamed_137
Caption: We searched publically available databases, published reports, and our unpublished sequencing data (**Supplementary Table 1**)
Genes (85): BCL2L1 BRAP CCAR2 CCDC169 CCPG1 CCT5 CD59 CEP57 CHI3L1 CIT CTCF CYTH2 DCK DHCR7 DIDO1 DLD ECI1 EIF2D ELAC2 FAM114A1 G6PC2 GADD45B GCFC2 GK GSTA2 GTF2A2 HBS1L HGD HRAS IDS IMPA2 INPP5D ITGBL1 KCNK7 KIF11 KIF14 KLF5 KLF9 KRT10 LAMA3 LCP1 LHFPL2 LPXN LRP5 MAT2A MEGF9 MPZL1 PCMT1 PDIA5 PHYH PJA1 PLAT PMS1 POR POU2F1 PPM1E PPP1CA PPP6C PRKDC PROM1 PTH1R RAB6B RAD51AP1 RASSF1 RNF44 RORC RPS6KA4 SGPL1 SLA TAPT1 TERT TF THBD THOC2 THY1 TMEM11 TNNI3 TNNT2 TREM2 TRH TRIL TSSK2 UPP1 WNT7A WWC1

Column: NIHMS636733-supplement-1.xlsx-Supplementary_Table_7-Unnamed_138
Caption: We searched publically available databases, published reports, and our unpublished sequencing data (**Supplementary Table 1**)
Genes (89): BECN1 BRCA1 CCT7 CD27 CD320 CD81 CEP85 CHKB CKAP2 CTPS1 CYTIP DDB2 DHFR DLX1 DNASE2 DRC9 EIF3G ELOVL5 ELP1 ENDOG GABBR2 GALNT13 GLRX GSTO1 HELLS HINT3 HSP90AA1 ITPKA IVL KIF20A KIF23 KLF16 KLF7 KPNB1 KRT80 LAMA4 LDHB LMNB1 LRIG1 LRP12 MACF1 MACROH2A1 MAGOH MCM7 MRPL28 MRPL57 NIBAN1 PDGFD PEBP1 PKD2 PLAU PLCB1 PLPP1 POLI PPFIA1 PPP1CC PPP1R3C PRCP PSAT1 PTTG1 RAB3IL1 RBBP4 RBM4 RDH16 RPAP3 RPS28 RPS6KA6 SGSM3 SLC12A4 TERT TFDP3 TFPI THRB TIMM17A TLR4 TMEM115 TMT1B TNNT2 TRHDE TRIM2 TRIM48 TRIM9 TRPM2 TTC21B TTLL3 TUBA8 UTS2 XPO4 ZBTB44

Column: NIHMS636733-supplement-1.xlsx-Supplementary_Table_7-Unnamed_139
Caption: We searched publically available databases, published reports, and our unpublished sequencing data (**Supplementary Table 1**)
Genes (87): BID BRCA2 CCT8 CD37 CD53 CDC42EP4 CFAP73 CHCHD1 CHMP1B CKAP5 CTR9 DAP3 DDIT4 DHODH DNAJA4 DNM1L EIF3L ENOSF1 ETFA FHIP2A GABRA1 GATA4 GLRX5 GSTZ1 HADH HEPACAM2 HK2 HSP90AB1 INSIG2 IVL KCNA5 KCNE1 KIF22 KIF24 KIF2C KPNA6 L1CAM L3MBTL2 LAMC2 LARP1 LGALS1 LRP5 LSM6 MAP3K4 MED24 MRPL3 MSRB2 PDLIM2 PEPD PLCH2 PLS1 PLS3 POT1 PPARG PPP1R12A PPP1R2 PRKAR1A PTBP2 PUS7 RAD1 RAPGEFL1 RBM28 RET RIMKLB RPS6KB2 RPS6KL1 RYR2 SH3BGRL2 SLC25A5 TFDP3 TLR8 TNFAIP3 TNFRSF21 TNFSF8 TP53I3 TREM2 TRHDE TRIM48 TRIM9 TSHB TTLL1 TUBA8 TUBAL3 TWIST1 XK YY1 ZBTB48

Column: NIHMS636733-supplement-1.xlsx-Supplementary_Table_7-Unnamed_140
Caption: We searched publically available databases, published reports, and our unpublished sequencing data (**Supplementary Table 1**)
Genes (91): BIRC2 BTAF1 CCDC85B CD164 CD40 CD63 CEACAM6 CHST7 CKS1B COA4 CUL4A DAXX DDX24 DHRS12 DNM3 DUT EIF4A2 ENTPD4 ETFB GABRD GCH1 GNA13 HAAO HAUS6 HEPH HLA-DMA IKZF1 ISCA1 KCNAB3 KCNB1 KCNMB1 KIF23 KIF4A KIF5A KTN1 LAMC2 LARP1 LAS1L LATS2 LGALS3BP LPAR1 LRRC17 LSP1 MAP4 MFSD2A MGP MSH6 MSX1 OARD1 PEG10 PEX1 PLIN3 POLR3G PPARG PPP1R12B PPP1R13B PPP2R5B PRKAR2B PTCRA PXDN RAD17 RAMP1 RARA RFC3 RNF122 RNF19B RTKN S1PR1 SIK1 SLC2A1 SMC4 TFPI TMEM176A TNFSF15 TOP2B TRAF5 TRAIP TRMT2A TRPM2 TSC22D4 TSPAN12 TSPAN7 TTLL2 TUBAL3 TUBB4A UGT1A10 VEGFC ZBTB7A ZC2HC1A ZDHHC2 ZNF639

Column: NIHMS636733-supplement-1.xlsx-Supplementary_Table_7-Unnamed_141
Caption: We searched publically available databases, published reports, and our unpublished sequencing data (**Supplementary Table 1**)
Genes (89): BLMH BTF3 CCDC86 CD180 CD48 CD70 CEBPA CHD5 CKS2 CLEC7A CYCS DBI DDX60 DHX30 DOCK11 ECHS1 EIF4B ENTPD6 ETFDH GABRG2 GASK1B GDF2 GOLPH3 HADH HCCS HERC5 HLA-E IL2 ISCU KCNC1 KCNIP2 KCNMB2 KIF4A KIF5C KIFAP3 LARP6 LEF1 LEMD2 LGALS9 LIMS1 LRBA LRRN4CL MAP3K2 MAPK14 MLPH MOCS2 MSMO1 MT1X P3H2 PEMT PEX6 PLPP2 PRCP PRKACA PRKCH PRMT3 PSPH PTGR1 RAD18 RASGRP1 RCL1 RGS19 RIT1 RNF186 RNF41 RXRB SAPCD1 SCN3A SLC67A1 SLC6A14 SMC5 TMPRSS4 TOX3 TPBG TRAF1 TRIB1 TSGA10 TSHB TSPAN5 TTYH1 TUBB4A TYROBP UGT2B17 UPK3B VENTX VGLL3 YPEL1 ZCCHC10 ZNF749

Column: NIHMS636733-supplement-1.xlsx-Supplementary_Table_7-Unnamed_142
Caption: We searched publically available databases, published reports, and our unpublished sequencing data (**Supplementary Table 1**)
Genes (84): BLVRB C6orf62 CCND1 CD2AP CD55 CD99L2 CHEK1 CLIC4 CLSPN DARS1 DBP DEK DHX57 DOCK5 ECI1 EIF4G1 EPRS1 FAM20C GABRR2 GLIPR1 GPI HDDC2 HDHD5 HGD HLA-DQA1 HTRA1 IL21R ITFG1 KCNH2 KCNMB1 KCNQ3 KIFC1 KPNA2 KRT33B LENG8 LETM1 LGMN LMNB2 LSM14A LYPD6B MAPK9 MAST3 MPPED2 MTMR2 NAP1L1 PEX1 PHOX2B PPM1D PRDX3 PRKCD PRPF38B PRPS1 PTGER4 PTPN1 PTPRK RAD21 REEP1 RHOBTB3 RNF25 RNF39 RPL8 RUNDC3A S1PR3 SENP6 SLC6A6 SLF2 SNAI3 SRSF1 TNFAIP3 TPPP TRIB2 TSPAN1 TSPAN9 TTLL1 UGT2A3 USP53 VAV3 VIL1 VILL VIPR2 VTN ZEB1 ZNF24 ZNF821

Column: NIHMS636733-supplement-1.xlsx-Supplementary_Table_7-Unnamed_143
Caption: We searched publically available databases, published reports, and our unpublished sequencing data (**Supplementary Table 1**)
Genes (81): BMI1 BTK CD59 CD63 CDC34 CENPM CFAP70 CHL1 CLIP1 CNIH4 DBF4 DCAF11 DERA DHX9 DPY19L4 ECI2 EMCN EPS15 FARS2 GAREM1 GCM1 GPX4 HIGD1A HMGA2 HMGCS2 IBTK IRF4 ITSN2 KCNJ13 KCNMB2 KPNA2 KPNA6 KRT34 LHFPL2 LIAS LIMD2 LSM2 MAGEC2 MAPT MAST4 MREG MRPS17 MTRF1 NCBP2 NOCT NOP53 PEX3 PPIF PPP2R3B PRKAR1A PRKD3 PSMB10 PSPH PTK7 PTS QPCT RAD23A RET RND3 RNF43 RPRD1A RPS6KB2 S100A8 SASH1 SENP7 SPEG SSBP1 TMEM243 TRAF1 TRIM36 TRIM38 TSPY1 UNC50 UPK3B VPREB1 WDR33 WIF1 XPNPEP2 YBX2 ZNF281 ZNF529

Column: NIHMS636733-supplement-1.xlsx-Supplementary_Table_7-Unnamed_144
Caption: We searched publically available databases, published reports, and our unpublished sequencing data (**Supplementary Table 1**)
Genes (83): BNIP2 BUB1 CCN5 CCT3 CD69 CD79B CDC37 CENPV CHORDC1 CNN2 CNOT7 DBI DCAF8 DGAT2 DIP2A DRAM1 EHHADH ENPP2 ERAP1 FARSA GCNT4 GP6 GRPEL1 HK2 HMOX2 IDO1 ITK KANK1 KCNJ8 KPNA4 KRAS L1TD1 LIMK2 LIMS1 LITAF LRP4 LUC7L3 MAFF MAGED4B MCAT MECP2 MSMB MT2A MX2 NCK1 PFDN2 PPOX PRKCB PSMB9 PTBP2 PTMS PYCR1 RAB1A RAD23B RIMS4 RIPOR1 RNMT ROBO1 RTKN SAA1 SAP30BP SATB1 SLC23A2 SOCS6 SPHKAP SSTR5 THAP12 TRMT9B TSPYL2 TTC22 USH1C USH2A USP33 VAV3 VPS39 WNT16 WSCD1 XYLB ZBTB16 ZNF257 ZNF593 ZNF750 ZSWIM1

Column: NIHMS636733-supplement-1.xlsx-Supplementary_Table_7-Unnamed_145
Caption: We searched publically available databases, published reports, and our unpublished sequencing data (**Supplementary Table 1**)
Genes (77): ADGRA2 BNIP3 BUB1B CA7 CD302 CDC42 CDC42BPA CENPW CFAP43 CHST15 CNOT10 CPEB2 DCAF7 DCTN3 DHFR DLST ENDOG ENTPD1 ERCC5 FDX1 GDF5 GRSF1 HLA-B HNMT HPD IER2 JAK2 KCNK10 KDM3B KIF25 LAG3 LIG1 LLGL1 LMNB1 LMO4 LRP8 MAFF MAML1 MATN2 MED6 MEX3D MTFP1 MYD88 NDUFS2 PITX1 PPP2R1B PRMT2 PROCR PTER PTOV1 RAB2A RABEPK RAD50 RIPOR3 ROBO3 RPP40 RRN3 RTN1 SAA2 SCARA3 SEC61G SLC2A11 SPECC1 SRMS ST3GAL4 TUBA4A VAX2 WNT7A XK XPA YPEL1 ZBTB5 ZNF134 ZNF639 ZNF750 ZNF835 ZNF98

Column: NIHMS636733-supplement-1.xlsx-Supplementary_Table_7-Unnamed_146
Caption: We searched publically available databases, published reports, and our unpublished sequencing data (**Supplementary Table 1**)
Genes (81): ADGRD2 BNIP3L BUB3 CAD CD320 CDC16 CDC42EP1 CDK17 CETN2 CLASP2 COL7A1 CPEB4 DCK DCTN4 DIO2 DNAAF1 EBF1 ENTPD6 ERBB2 ERH FDXR GARRE1 GHRHR GSS HLA-C HOXA9 HRG IER5L JAZF1 KCNK3 KIF25 KLF3 LAMC3 LIG3 LMNA LMO4 LOX LRR1 LRRC8A LSM10 MAGEH1 MAP1B MDK MED7 MGLL MIGA1 MYB NAA35 NEK4 PLEKHF2 PRDX4 PRPF19 PRSS3 PTGER4 PTPRE QPRT RAB4A RABIF RAD51 RBM28 RPRM RPUSD1 S100A14 S1PR3 SCARA5 SEC14L2 SLC16A3 SLC35D1 STK24 TERF2 UBE2D1 WNT16 YPEL1 ZFP36L2 ZIC4 ZNF480 ZNF528 ZNF536 ZNF862 ZNFX1 ZP4

Column: NIHMS636733-supplement-1.xlsx-Supplementary_Table_7-Unnamed_147
Caption: We searched publically available databases, published reports, and our unpublished sequencing data (**Supplementary Table 1**)
Genes (74): BRCA1 BUD31 CAMK4 CDC25A CDH15 CDK19 CFDP1 CLCN6 COQ6 CR1 DCP2 DDB1 DIP2C DNAJA4 ECPAS EDN1 EPM2A ETFA EXTL3 FECH GJA8 GPR85 GSTO1 HMGA1 HSP90AA1 IFI16 KAT6B KCNK7 KLF8 LAT2 LRATD2 LRIG2 LSM10 LSM2 LSP1 MAD2L1 MAOB MAPK6 MEGF10 MEN1 MICA MYBBP1A MYBL1 NADK NHP2 POLR1G PPP2CB PRKAR2B PRPF4 PTMS PTPRG PTPRU RAB29 RAB5B RAD51AP1 RAF1 RIDA RIMS3 RRP12 SARS2 SATB2 SCCPDH SCN2A SFTPD SLC38A6 SLC41A3 SPHK1 STK3 TIMM17A UBE2M ZNF185 ZNF862 ZP4 ZSCAN9

Column: NIHMS636733-supplement-1.xlsx-Supplementary_Table_7-Unnamed_148
Caption: We searched publically available databases, published reports, and our unpublished sequencing data (**Supplementary Table 1**)
Genes (73): BRD1 BYSL CAP1 CD59 CDC25B CDH16 CDK6 CFL2 CLIC4 COPS9 CREBL2 CREBZF DDX1 DDX10 DIRAS3 DNAJC17 EHD3 ERBB3 ETFB FASN FBP1 FH GJD2 GPSM1 GTF2H4 HACD1 HMGCS1 HSD17B10 HSP90AB1 IFI27 KDSR KLK12 LDB3 LSM14A LSM4 LTBP1 LTBP2 MAP1B MAPK10 MARF1 MAT2A MELTF MIA MINPP1 MYEOV NEK3 NME1 PPP2R2A PRPSAP1 PTGER2 PXDN RAB5C RAB6A RAD51B RALBP1 RALGAPA1 RIT1 RUBCNL SASH1 SCNN1A SCUBE2 SEMA3C SERPINF2 SGPL1 SLC7A1 SMPD3 SPRR1A STK32A TMBIM6 UBE2S ZNF202 ZNF84 ZPBP

Column: NIHMS636733-supplement-1.xlsx-Supplementary_Table_7-Unnamed_149
Caption: We searched publically available databases, published reports, and our unpublished sequencing data (**Supplementary Table 1**)
Genes (72): BRD7 BZW1 CAPZA1 CD81 CDC25C CDH5 CDKN1A CHCHD7 CLNS1A CRK CRTC2 DDX10 DDX18 DNAJC1 DNAJC3 EFCAB14 EIF2B5 ERC1 ETFDH FAT1 FBXO25 FIBP GLP1R GRIK2 GTPBP2 HNRNPD HSD17B4 HSP90B1 IFITM1 KIF5A KIT KLK7 KLRK1 LGALS14 LSM5 LTBP3 LUC7L3 LY6K MAPK3 MBD2 MGAT4B MKKS MRTFB MYO16 NADSYN1 NINJ1 NUDT1 PPP3CC PSEN2 PTHLH PYGL QPRT RAB7A RAB8B RAD51C RALY RASGRP1 RPAP1 SATB1 SCNN1B SDC2 SEMA6A SFRP2 SH3BGRL2 SMAD2 SOS2 SPRR2A STK32B TMEM59 UROS ZNF324 ZSCAN5A

Column: NIHMS636733-supplement-1.xlsx-Supplementary_Table_7-Unnamed_150
Caption: We searched publically available databases, published reports, and our unpublished sequencing data (**Supplementary Table 1**)
Genes (70): BLTP1 BRD8 CASK CDC42EP4 CDC6 CDK1 CEBPB CHI3L1 CLPB CRYBA1 CSGALNACT2 DDX17 DDX21 DNAJC18 DOCK6 EDRF1 ELF5 ERP29 FAT2 FGF12 FPGS GLRA1 GRIN2C GTPBP4 HPSE HSPA4 ICAM3 IL6ST KIF5C KLF6 KRT1 LHB LTF LYPLA1 MAOA MAP1B MCL1 MCM10 MICAL3 MMP14 MMP9 MYOF NCOR2 NIT2 OSMR PPP6R1 PTH1R PTPN11 QPCT RAB8A RAC2 RAD51D RAI14 RARA RHOBTB3 RRP12 SARAF SEC14L2 SELENBP1 SERPINF2 SEZ6L SH3BGR SLC39A8 SLF2 SMC1A SPATS2 ST6GALNAC6 STK32C VAMP1 ZNF500
